Paper: PMC8693172
Gene lists read by software from the paper's tables and supplementary files (Rummagene). Names were converted to human gene symbols, whatever the organism studied; row order is not kept.

Column: fgene-12-743133.nxml--Gene
Caption: microenvironment, and the majority were B-cell and T-cell subtypes. The details are shown in **Table 2**  Impacts of glycolytic genes on immune cells in TMEADPGKALG1CACNA1HCHST12COL5A1CXCR4DCNDPYSL4DSC2FUT8GALK2GPC3GPC4GUSBHSPA5KDELR3NDUFV3NT5ENUP210PFKFB3PLOD1PLOD2SDC2STC1TGFBITPST1VCANZBTB20
Genes (34): BPGM, CBFA2T3, DDIT4L, EIF6, ENO1, ENO3, GAPDH, GCK, GPI, HIF1A, HK1, HK3, HKDC1, HTR2A, IGF1, INSR, MLXIPL, NDC1, NUP133, NUP188, NUP205, NUP214, NUP37, NUP43, NUP62, NUP88, P2RX7, PRKACB, PRKAG1, PRXL2C, RAE1, SEH1L, TPI1, ZBTB20

Column: fgene-12-743133.nxml--Type
Genes (28): ADPGK, ALG1, CACNA1H, CHST12, COL5A1, CXCR4, DCN, DPYSL4, DSC2, FUT8, GALK2, GPC3, GPC4, GUSB, HSPA5, KDELR3, NDUFV3, NT5E, NUP210, PFKFB3, PLOD1, PLOD2, SDC2, STC1, TGFBI, TPST1, VCAN, ZBTB20

Column: DataSheet1.xlsx-Supplementary_Table_S3-Supplementary_Table_S3_glycolytic_genes_expression_levels_in_EAC_patients_in_TCGA_database
Caption: Click here for additional data file
Genes (35): BPGM, CBFA2T3, DDIT4, EIF6, ENO1, ENO3, GAPDH, GCK, GPI, HIF1A, HK1, HK3, HKDC1, HTR2A, ID1, IGF1, INSR, MLXIPL, NDC1, NUP133, NUP188, NUP205, NUP214, NUP37, NUP43, NUP62, NUP88, P2RX7, PRKACB, PRKAG1, PRXL2C, RAE1, SEH1L, TPI1, ZBTB20
